Paper: PMC9583221 (part 2 of 2)
Gene lists read by software from the paper's tables and supplementary files (Rummagene). Names were converted to human gene symbols, whatever the organism studied; row order is not kept.

Column: sj-xlsx-2-tej-10.1177_20417314221127908.xlsx-cluster6-Unnamed_0
Genes (1440): AAMDC, AASS, ABCC1, ABCE1, ABRACL, ACIN1, ACKR3, ACLY, ACOT7, ACP1, ACTB, ACTG1, ACTL6A, ACTN1, ACTN4, ACTR2, ADAM12, ADAM33, ADAMTS15, ADAMTS5, ADAMTS7, ADAR, ADCYAP1, ADGRA2, ADGRG6, ADH5, ADNP, ADO, ADSL, ADSS2, AEBP1, AFDN, AGPAT3, AGRN, AHCY, AHNAK, AKAP12, AKR1B15, AKR7A2, AKT3, ALDH18A1, ALDH1A2, ALG3, ALKAL2, ALKBH7, AMOTL2, AMPD2, ANAPC5, ANK3, ANKRD29, ANKRD50, ANLN, ANO5, ANP32B, ANTXR1, ANXA1, ANXA11, ANXA2, ANXA3, ANXA4, ANXA5, AP1G2, AP2S1, APBB2, APEX1, APLP1, APLP2, APMAP, APOE, APRT, AQP1, ARAP2, ARCN1, ARF4, ARF5, ARHGAP10, ARHGAP21, ARHGAP23, ARHGAP28, ARHGAP32, ARHGDIA, ARHGEF26, ARID4B, ARID5B, ARL2BP, ARL4D, ARNT2, ARPC1B, ARPC2, ARPC3, ARPC5, ARRDC3, ARSJ, ASAP2, ASH2L, ASPHD1, ASS1, ASXL3, ATG14, ATIC, ATL3, ATP10D, ATP7B, AXL, B3GNT5, B4GALNT4, BARD1, BASP1, BAZ1A, BCAM, BCAT1, BCCIP, BCHE, BCLAF1, BEX2, BEX3, BICDL1, BIN1, BLOC1S2, BMP1, BMPR2, BNC1, BNC2, BOK, BRD3, BRIX1, BSG, BST1, BTBD6, BTF3, BTF3L4, BZW1, C1QL1, C1orf122, C1orf198, C3orf70, CA11, CAB39L, CACNA1H, CACNB3, CADM4, CALD1, CALR, CAMK2N1, CAND1, CANX, CAP1, CAPN2, CAPRIN1, CARHSP1, CARNS1, CASP6, CAVIN1, CAVIN2, CBLN2, CBS, CBX1, CBX3, CCDC50, CCDC80, CCDC85C, CCN2, CCN4, CCNB1, CCND2, CCND3, CCNL2, CCNYL1, CCT4, CCT5, CCT6A, CCT7, CCT8, CD151, CD200, CD47, CD74, CDC25B, CDC42EP1, CDH11, CDH3, CDK1, CDK14, CDK2AP1, CDK4, CDK5RAP3, CDK6, CDK7, CDKN1C, CDON, CDV3, CEBPB, CEBPD, CELF2, CEMIP, CENPF, CEP135, CEP290, CERCAM, CERS6, CFAP251, CFDP1, CFI, CFL1, CGN, CGNL1, CHD3, CHML, CHST1, CHST3, CKAP4, CKS1B, CKS2, CLDN15, CLDND1, CLEC11A, CLIP3, CLMN, CLNS1A, CLPP, CLTA, CLU, CNN2, CNN3, CNOT12, CNOT9, CNPY2, CNRIP1, CNTNAP4, COBLL1, COL11A1, COL16A1, COL1A1, COL1A2, COL21A1, COL26A1, COL27A1, COL2A1, COL3A1, COL4A1, COL5A1, COL5A2, COL6A1, COL6A2, COL9A3, COLEC12, COMMD8, COPA, COPB1, CORO1B, COTL1, CPNE2, CPNE7, CPS1, CPXM1, CREB3L1, CREB3L2, CREB5, CRIM1, CRISPLD1, CRMP1, CRY1, CSDC2, CSE1L, CSPP1, CSRP1, CSRP2, CST3, CTDSP2, CTIF, CTNNA1, CTNNB1, CTSC, CTSD, CTSH, CTTN, CTXN1, CUL1, CUTA, CXADR, CXCL14, CXCR2, CXXC5, CYB5D1, CYB5R2, CYB5R3, CYBRD1, CYFIP1, CYSTM1, DAAM1, DAB2, DAG1, DAP, DAPK1, DBI, DBN1, DCAF8, DCN, DCTD, DDAH1, DDOST, DDR1, DDX1, DDX21, DDX5, DDX52, DEGS1, DHRS7, DHX15, DHX33, DHX36, DIAPH3, DICER1, DIPK2A, DLG2, DMKN, DNAAF3, DNAJA1, DNAJB6, DNAJC1, DNAJC10, DNAJC15, DNAJC6, DNAJC9, DNM1, DNPH1, DNTTIP2, DOK5, DPF1, DPPA4, DRC11, DSC2, DSC3, DSEL, DSG2, DTD1, DTD2, DVL3, DYNC1I2, DYNC2H1, DYNLL1, DZIP1, EAPP, EBNA1BP2, ECRG4, EDIL3, EDN1, EEF1A1, EEF1B2, EEF1G, EEF2, EFNA5, EFNB1, EFNB2, EHD2, EHMT2, EIF2AK1, EIF2AK4, EIF2S3, EIF3B, EIF3D, EIF3E, EIF3F, EIF3G, EIF3H, EIF3I, EIF3J, EIF3M, EIF4EBP1, EIF4G1, EIF4G2, EIF5A, ELF4, ELMO1, ELOVL1, ELOVL5, ELP2, EMILIN2, EML4, EMP2, ENY2, EPB41L5, EPHB2, EPHB4, EPS8, EPS8L1, ERGIC3, ERP29, ESRP1, ETHE1, ETNK1, ETS2, EZH2, EZR, FAAP20, FAM107B, FAM110C, FAM131B, FAM174B, FAM177A1, FAM234B, FAM91A1, FAT1, FAT3, FAT4, FAU, FBL, FBLN2, FBLN5, FBN1, FBXL5, FCGRT, FEZ2, FGFR2, FHL1, FHOD1, FILIP1L, FKBP10, FKBP4, FKBP7, FLNA, FLNB, FLRT2, FN1, FNBP1L, FNDC3B, FOXP4, FRAS1, FREM2, FRMD4B, FRMD6, FSCN1, FSTL1, FSTL3, FTL, FUCA2, FUS, FUT8, FXYD5, FXYD7, FYB2, FYTTD1, FZD2, FZD4, FZD8, GABRA1, GABRB2, GAL3ST3, GALNT10, GALNT18, GALNT7, GALNT9, GANAB, GAP43, GAR1, GART, GAS6, GCA, GCN1, GCNT2, GCSH, GDF6, GDI2, GFPT1, GFUS, GGH, GIPC1, GJA1, GLIPR2, GLS, GLUL, GMNN, GMPS, GNAI1, GNAI2, GNAI3, GNB1, GNB2, GNB4, GNL2, GNPDA1, GNPTAB, GOLGA8B, GOLM1, GOLT1B, GPM6A, GPNMB, GPR161, GPRC5C, GPX8, GRB10, GRIK1, GRIP1, GRM2, GSDME, GSTP1, GUCY1A2, GYG2, GYPC, H2AX, H2AZ1, H3-3B, H4C3, HACD3, HBEGF, HCFC1R1, HDAC2, HDGF, HDLBP, HEBP1, HECTD3, HEG1, HERPUD2, HES4, HEY2, HHIP, HINT1, HIVEP1, HLA-A, HLA-E, HM13, HMGA1, HMGB1, HMGN1, HMGN4, HNMT, HNRNPA0, HNRNPA1, HNRNPA2B1, HNRNPA3, HNRNPAB, HNRNPC, HNRNPD, HNRNPDL, HNRNPF, HNRNPH1, HNRNPK, HNRNPLL, HNRNPM, HNRNPR, HNRNPU, HNRNPUL1, HOPX, HOXB4, HP1BP3, HSP90AB1, HSP90B1, HSPA5, HSPA8, HSPD1, HSPH1, HUNK, HUWE1, HVCN1, HYAL2, HYCC1, ID2, ID4, IER5L, IFITM1, IFITM2, IFITM3, IGDCC3, IGF1R, IGF2BP1, IGF2BP3, IGFBP2, IGFBP3, IGFBP4, IGFBP5, IL6ST, ILF2, ILF3, IMPACT, IMPDH2, INF2, IP6K2, IPO5, IQGAP1, IRAK1, ISYNA1, ITGA1, ITGA11, ITGA3, ITGB1, ITLN1, ITM2A, ITSN1, JMJD8, JOSD1, JPH4, JPT1, KANK4, KARS1, KAZN, KCNA5, KCNMA1, KCNN3, KCTD20, KCTD3, KDELR1, KDELR2, KDM1A, KDM1B, KHDRBS1, KIF13B, KIRREL1, KLF6, KLK5, KLK6, KMT2A, KPNA2, KPNB1, KRT18, KRT19, KRT8, KRTCAP2, L1TD1, L3MBTL3, LAMA1, LAMA3, LAMA5, LAMB1, LAMC1, LAMC2, LAMP1, LAPTM4A, LARP1, LASP1, LATS2, LDOC1, LEPR, LEPROT, LEPROTL1, LGALS3BP, LGALS8, LHFPL6, LIMA1, LIMS1, LIMS2, LITAF, LLPH, LMO4, LNX2, LOX, LOXL1, LPAR1, LPCAT2, LPP, LRATD2, LRFN1, LRP1, LRP2, LRRC1, LRRC32, LRRN1, LRRN2, LRRN4, LSM2, LTA4H, LUM, LY6E, LYST, MACROH2A2, MAF, MAGED1, MAGED2, MAN2A1, MAP1LC3A, MAP2K2, MAP3K1, MAP7D3, MARCHF1, MARCKS, MARCKSL1, MAT2B, MAX, MBTPS1, MCM7, MDFIC, MED10, MED28, MEGF6, MEIS3, MESD, MEST, METTL9, MEX3A, MFAP2, MFGE8, MGAT4C, MGP, MGST1, MICAL2, MIER3, MKI67, MKNK2, MLEC, MLXIP, MME, MMP2, MN1, MORF4L2, MPST, MPV17, MPZL1, MRPL19, MRPL3, MRPL45, MRPS2, MTCL1, MTDH, MTF2, MTHFD1L, MXD4, MYCN, MYDGF, MYH10, MYH9, MYL12A, MYL12B, MYO1C, MYO1D, MYRF, NACA, NAXE, NCBP2, NCCRP1, NCK2, NCOR2, NDN, NECAB1, NECTIN2, NEK7, NELL1, NENF, NEO1, NFIA, NFIB, NFIX, NHERF1, NHP2, NHSL1, NHSL3, NICOL1, NIFK, NINL, NIPSNAP1, NISCH, NKTR, NLGN2, NLN, NME1, NME4, NOB1, NOLC1, NONO, NOP53, NOP56, NOP58, NOTCH2, NOTCH3, NPC2, NPDC1, NPHP4, NPHS1, NPM1, NPNT, NPR3, NPY, NPY1R, NRARP, NRAS, NRBP2, NRP2, NSA2, NSG1, NSMCE1, NT5DC2, NTN1, NUAK1, NUCLEOLIN, NUDCD1, NUMBL, NUS1, NXPH2, NYNRIN, OAT, ODC1, OGFRL1, OLA1, OLFM2, OLFML1, OLFML2A, OLFML3, OSBPL10, OSBPL1A, OSBPL9, OSTC, P4HB, PABPC1, PABPC4L, PACS1, PAFAH1B3, PAICS, PAK4, PALM, PALS1, PAPPA, PAPSS1, PAPSS2, PARD6B, PARD6G, PARG, PARK7, PARP1, PARVA, PATJ, PBRM1, PBX3, PCDH17, PCDH18, PCDH9, PCLO, PCMTD2, PCOLCE, PDCD4, PDE9A, PDGFD, PDIA3, PDIA4, PDLIM2, PDLIM4, PDPN, PDS5A, PEA15, PEG10, PES1, PFDN1, PFKFB3, PFKL, PFN1, PFN2, PGAP4, PGRMC1, PHB2, PHC2, PHGDH, PHLDA3, PHLDB1, PHLDB2, PHLPP2, PIANP, PIGS, PIK3R1, PIK3R2, PKHD1L1, PLA2G12A, PLAC9, PLAT, PLCE1, PLEKHA1, PLEKHG3, PLEKHH2, PLLP, PLOD3, PLP2, PLPP3, PLS3, PLTP, PLXDC2, PLXNA1, PLXNA2, PLXNB1, PLXNB2, PNMA1, PNN, PNRC2, PODXL, POGK, POLD2, POLE4, POLR1D, POLR1E, POLR2G, POMGNT2, PPA1, PPDPF, PPFIBP1, PPIA, PPIB, PPIH, PPL, PPM1H, PPP1R9A, PPP3CA, PPP3CB, PPRC1, PQBP1, PRAF2, PRC1, PRDX6, PRKCSH, PRKDC, PRPF40A, PRR13, PRR5, PRRC1, PRRC2B, PRSS35, PSAP, PSIP1, PSMA2, PSMA5, PSMA7, PSMB1, PSMB2, PSMC3, PSMG1, PSMG2, PTBP1, PTDSS1, PTGDS, PTGIS, PTGS1, PTK7, PTMA, PTMS, PTN, PTOV1, PTP4A1, PTPN11, PTPN14, PTPRF, PTPRZ1, PTTG1, PUM1, PXDC1, PXDN, RAB11FIP1, RAB15, RAB31, RAB32, RAB34, RAB38, RABGGTB, RABL6, RAC1, RAC2, RACK1, RAD23B, RAI14, RALGDS, RAMP2, RAN, RANBP1, RAP1B, RAPGEFL1, RARA, RARRES2, RBBP4, RBCK1, RBM12, RBM3, RBMX, RBP7, RBPMS, RCBTB2, RCC2, RCN1, RCN2, RCSD1, RDH10, RELL1, RESF1, REXO2, RFTN1, RGL1, RHEB, RHOA, RHOBTB1, RHOG, RHOU, RHPN2, RIN2, RIPOR2, RIPOR3, RND3, RNF41, ROBO1, ROCK2, RPAIN, RPL10, RPL10A, RPL11, RPL12, RPL13, RPL13A, RPL14, RPL15, RPL17, RPL18, RPL18A, RPL19, RPL22, RPL22L1, RPL23, RPL23A, RPL24, RPL26, RPL27, RPL27A, RPL28, RPL29, RPL3, RPL30, RPL31, RPL32, RPL34, RPL35, RPL35A, RPL36, RPL36A, RPL36A-HNRNPH2, RPL36AL, RPL37, RPL37A, RPL38, RPL39, RPL4, RPL41, RPL5, RPL6, RPL7, RPL7A, RPL8, RPL9, RPLP0, RPLP1, RPLP2, RPN1, RPN2, RPS10, RPS11, RPS12, RPS13, RPS14, RPS15, RPS15A, RPS16, RPS17, RPS18, RPS19, RPS2, RPS20, RPS21, RPS23, RPS24, RPS25, RPS26, RPS27, RPS27A, RPS28, RPS29, RPS3, RPS3A, RPS4X, RPS5, RPS6, RPS7, RPS8, RPS9, RRAS2, RRBP1, RRP9, RSL1D1, RSL24D1, RSRP1, RTCB, RTRAF, RUNX1T1, RYK, S100A10, S100A11, SACS, SALL2, SAR1A, SARAF, SBSPON, SCG5, SCNN1G, SCRN1, SDC2, SEC11A, SEC13, SEC24D, SEC31A, SEC61A1, SEC61B, SEC63, SECISBP2, SEH1L, SEL1L, SELENBP1, SELENOF, SEMA3A, SEMA5B, SEMA6A, SEPTIN10, SEPTIN11, SEPTIN7, SERBP1, SERP1, SERPINB9, SERPINE3, SERPING1, SERPINH1, SESN3, SET, SEZ6L2, SF1, SF3B1, SF3B2, SF3B4, SFPQ, SFRP2, SFRP5, SGIP1, SH2D3C, SH3BGRL3, SH3BP4, SH3D19, SH3GL3, SH3PXD2B, SHB, SHC1, SHKBP1, SHROOM3, SHTN1, SIM1, SKA2, SKI, SKP2, SLBP, SLC10A3, SLC12A7, SLC13A3, SLC1A3, SLC1A5, SLC20A1, SLC25A1, SLC25A13, SLC2A1, SLC2A4RG, SLC30A7, SLC39A10, SLC39A6, SLC3A2, SLC44A1, SLC4A2, SLC7A4, SLC7A5, SLC7A7, SLIT3, SLITRK2, SLITRK4, SMARCA4, SMARCC1, SMARCD1, SMC2, SMC4, SMOC2, SMPD3, SNAP23, SND1, SNF8, SNRPA, SNRPB, SNRPD1, SNRPD2, SNRPD3, SNRPE, SNRPF, SNU13, SNX2, SNX30, SNX5, SNX6, SORBS3, SOS2, SOWAHC, SOX4, SOX6, SPAG9, SPARC, SPART, SPATA13, SPATS2L, SPDL1, SPECC1, SPIN4, SPINT2, SPOPL, SPRY1, SPTAN1, SPTLC1, SPTLC2, SQLE, SRI, SRM, SRP19, SRP72, SRP9, SRPK1, SRSF1, SRSF10, SRSF2, SRSF3, SRSF7, SSBP3, SSC4D, SSH3, SSR1, SSR2, SSR4, ST3GAL1, ST3GAL5, ST6GALNAC3, ST6GALNAC5, STAM, STIM2, STK26, STMN1, STMN3, STRBP, STT3B, STX11, SULF1, SULF2, SUMO2, SUPT5H, SURF4, SURF6, SYNCRIP, SYNPO, SYT4, TAF10, TAF1D, TANC1, TARDBP, TAX1BP1, TBC1D16, TBC1D9, TBCB, TBX18, TCAF1, TCEAL2, TCEAL5, TCEAL7, TCEAL9, TCERG1, TCF12, TCF3, TCF4, TCF7L1, TCF7L2, TCP1, TCTN1, TEAD1, TERF1, TFE3, TGFBR1, TGFBR3, TGIF1, THBS3, THSD4, THY1, TIA1, TIMM23, TIMP1, TINAGL1, TJP1, TKT, TLL1, TLN1, TM4SF1, TMA7, TMBIM1, TMED2, TMED3, TMED5, TMEM108, TMEM123, TMEM132A, TMEM141, TMEM147, TMEM14A, TMEM151A, TMEM170B, TMEM176A, TMEM176B, TMEM178A, TMEM219, TMEM258, TMEM260, TMEM35B, TMEM37, TMEM43, TMEM50A, TMEM88, TMEM98, TMPO, TMSB10, TMSB15A, TMSB4X, TMX1, TNC, TNFRSF19, TNFRSF21, TNFSF14, TNNT1, TNPO1, TNS1, TNS3, TOMM6, TOMM7, TOP2A, TP53, TP53RK, TPBG, TPD52L1, TPM2, TPM3, TPM4, TPP1, TPPP, TPT1, TRA2B, TRAF4, TRAF5, TRANK1, TRAPPC2L, TRIL, TRIM28, TRIM37, TRIM46, TRIP6, TRIR, TRMT112, TRNP1, TRO, TRPS1, TSPAN14, TSPAN3, TSPYL5, TTC14, TTC17, TTYH3, TUBA1A, TUBA1B, TUBA1C, TUBB, TUBB3, TUBB4A, TUSC1, TWSG1, TXNDC17, TXNRD1, TYRO3, UBA2, UBA52, UBE2E2, UBE2I, UBE2J1, UBE2Q1, UBE2V2, UBFD1, UBQLN1, UBR4, UBXN1, UCHL1, UCK2, UFD1, UGCG, ULK2, UNC119B, UNC5C, URI1, USP13, UTP18, VANGL2, VAPA, VARS1, VASN, VAV2, VIM, VKORC1L1, VOPP1, WASF1, WDFY1, WNT2B, WT1, WWC1, WWC2, XRCC5, XRCC6, XRN2, YBX3, YES1, YKT6, YME1L1, YTHDF2, YWHAG, YWHAQ, YWHAZ, ZBED11, ZBTB18, ZC3H15, ZDHHC3, ZFHX2, ZFTA, ZMAT3, ZMYM4, ZMYND8, ZNF106, ZNF117, ZNF146, ZNF185, ZNF207, ZNF217, ZNF266, ZNF300, ZNF326, ZNF43, ZNF532, ZNF641, ZNF706, ZNF746, ZNHIT1, ZYX

Column: sj-xlsx-2-tej-10.1177_20417314221127908.xlsx-cluster7-Unnamed_0
Genes (412): AAK1, ABCA1, ABCC5, ABHD10, ADA2, ADAMTS1, ADAMTS9, ADCY5, AKAP1, AKAP10, AKT2, ALCAM, ALPK2, ANXA2, AP2A2, ARHGAP31, ARID4A, ARL2BP, ARL4C, ARLN, ATP13A3, ATP1A1, ATP1B1, ATP2B4, ATP6AP2, AXIN2, AXL, B4GALT5, BAMBI, BCO2, BDH2, BEX4, BIN1, BLTP1, BRD10, BSG, BST2, C11orf96, C14orf132, CADPS2, CASC3, CCDC102A, CCDC141, CCDC85A, CCL21, CD24, CDC14B, CDIPT, CDKN1C, CERS6, CGNL1, CHD7, CHN1, CHSY1, CIAPIN1, CLCN3, CLIC1, CLIP3, CMIP, CMTM6, CNTN5, CNTNAP1, COL23A1, COL3A1, COL5A1, COL6A1, COL6A2, CORIN, CRABP2, CREG1, CREM, CTNNA3, CTNNAL1, CTSB, CTTNBP2, CXADR, CXXC4, CYP27A1, CYTH2, DAB2, DAB2IP, DACH1, DACT1, DARS1, DCAF7, DCP1A, DENND4C, DGKI, DLK1, DMXL2, DOK4, DUSP26, DUSP6, DYNC1I1, EFNA3, EFNB3, EIF2B5, EIF2S2, EIF4A2, ELL2, EMC7, EMILIN1, EMILIN2, ENAH, ENO2, ENTREP1, EPHB3, EPOR, ERI3, EXTL3, EZR, FAIM, FAM222B, FARP1, FBH1, FBN2, FBXO9, FGF18, FGF9, FGFR1, FOXO1, FOXP1, FOXP2, FOXP4, FREM2, FRMD3, FRMD4A, FRZB, FTL, FXYD6, FZD3, G6PD, GDI1, GHITM, GJA3, GLI3, GNAI2, GOLIM4, GPC3, GPM6B, GPRC5C, GPX1, GRIA4, GSE1, H1-0, H3-3B, HBEGF, HERPUD1, HIGD1A, HMCN1, HNRNPDL, HNRNPU, HOXB2, HOXB4, HRC, HSF2, HSPA5, ID1, ID2, ID3, ID4, IER5L, IFITM1, IGFBP4, IGFBP7, IGSF3, IL11RA, IL17RB, ING4, INHBA, IRF2BP2, IRS2, IRX1, IRX2, IRX3, IRX5, ISOC1, ITPKB, ITPR2, JCAD, KAT6B, KATNAL1, KCND2, KCNG1, KCNQ5, KDM5A, KDM5B, KDR, KIAA0319, KIF1A, KLHDC8B, KRT19, LANCL1, LARGE2, LBH, LETMD1, LGMN, LHFPL2, LIX1, LMO2, LRRN3, LTBP1, LTBP4, LUC7L3, MACROH2A1, MAGEF1, MAGI2, MALT1, MANBA, MAP1A, MAP3K1, MAP3K13, MATCAP1, MCTS1, MECOM, MECP2, MEF2C, MEIS1, MEIS2, MFSD8, MICAL2, MID2, MIMS2, MMP15, MPPED2, MSX1, MSX2, MT-ND2, MT-ND4L, MTFR1L, MTR, MTRF1L, MTSS2, MXRA8, MYLIP, MYO1B, MYO6, N4BP1, N4BP2, NAV1, NAV2, NF1, NFATC2, NFATC4, NGDN, NGFR, NIPSNAP3A, NKAIN3, NKX2-5, NOA1, NOAZFP, NR3C1, NRCAM, NRXN1, NUDT4, OBSL1, OSBPL8, P3H2, PAN2, PBX1, PCM1, PDCD4, PDXP, PELP1, PHLDA1, PITPNA, PLAT, PLD3, PLPP5, PNISR, POSTN, PPM1K, PPP1R13B, PPP1R3B, PPP1R9A, PRDM16, PRICKLE2, PRKCH, PRMT2, PROX1, PRPF8, PRUNE2, PTGER3, PTN, PTPRS, PURB, PXDN, PYGM, RAB3IP, RACK1, RADIL, RASA3, RASSF4, RBM38, RDX, RGS4, RGS5, RHOBTB1, RHOBTB3, RIPOR2, RNF216, RNPC3, ROBO2, RPS6KA5, RSPO2, RSPO4, RUNX1T1, S1PR3, SAT2, SC5D, SCRG1, SCUBE3, SEC62, SEMA3A, SEMA6A, SEMA6B, SEPTIN6, SEPTIN9, SERPING1, SH3BGRL2, SH3PXD2A, SHISA2, SINHCAF, SLC11A2, SLC22A17, SLC22A23, SLC25A36, SLC27A6, SLC35B4, SLC38A2, SLC5A3, SLCO5A1, SMIM14, SMTNL2, SNCA, SNX18, SORBS2, SOWAHC, SOX11, SOX4, SPEN, SPHKAP, SRSF11, SSR3, ST3GAL6, STAC, STAG2, STAT6, STC2, SV2A, SYNPO2, TACC1, TBC1D1, TBX2, TCF12, TENM4, TESC, TGFB2, THBS1, TIAM1, TIPRL, TJP2, TLCD4, TLE2, TMEM222, TMEM245, TMEM41A, TMTC1, TRIL, TRIM24, TRIM33, TRIOBP, TSC22D1, TSC22D3, TSPAN13, TSPAN18, TSPAN3, TUBB2A, TUBB2B, TWF1, UACA, UBAC2, UBE2L6, UBR2, UBR4, UBR5, UNC5B, UNC5C, UPF3B, USP33, VAMP2, VAT1, VCAM1, VCAN, VEZF1, VWA8, WDR20, WNK2, WSB1, XPO4, YWHAQ, ZDHHC3, ZFHX3, ZFHX4, ZFYVE21, ZMYM2, ZNF106, ZNF451, ZNF503, ZNF532, ZNF704, ZSCAN18

Column: sj-xlsx-2-tej-10.1177_20417314221127908.xlsx-cluster8-Unnamed_0
Genes (1804): ABCA4, ABCD3, ABCG2, ABHD11, ABHD12, ABRACL, ACADVL, ACKR3, ACP1, ACP3, ACSF2, ACSL3, ACTB, ACTG1, ACTN4, ACTR2, ACTR3, ACVR2A, ADAM10, ADAM8, ADAMTS1, ADAMTS18, ADAMTS2, ADAMTSL4, ADCK2, ADGRG1, ADGRL2, ADH5, ADK, AEN, AFAP1L2, AGRN, AHCYL1, AHDC1, AHNAK, AIG1, AJUBA, AKT1, AKTIP, ALAD, ALCAM, ALDH18A1, ALDH2, ALKBH7, AMOT, AMOTL1, AMOTL2, ANAPC11, ANK3, ANKLE2, ANKRD1, ANKRD63, ANKRD65, ANKS1A, ANLN, ANO6, ANO9, ANP32B, ANXA1, ANXA11, ANXA2, ANXA3, ANXA4, ANXA5, AP1B1, AP1G2, AP1M2, AP1S1, AP2A2, AP2B1, AP2S1, AP3D1, AP3M1, AP3S1, AP5B1, APBB2, APH1A, APMAP, APOE, APP, AQP1, ARCN1, ARF4, ARF5, ARF6, ARHGAP10, ARHGAP21, ARHGAP23, ARHGAP28, ARHGAP29, ARHGAP32, ARHGDIA, ARHGDIB, ARHGEF17, ARHGEF19, ARID3A, ARID3B, ARL16, ARL2, ARL4C, ARL6IP1, ARL6IP6, ARPC1B, ARPC2, ARPC3, ARPC4, ARRDC1, ARRDC3, ARSJ, ASAP1, ASAP2, ASF1B, ATAD5, ATF1, ATF3, ATF4, ATG12, ATIC, ATMIN, ATP10D, ATP2B1, ATP6AP2, ATP6V0C, ATP6V1E1, AUP1, AURKB, AXIN1, AXL, AZIN1, B3GNT5, B4GALT1, B4GALT4, B4GALT5, BACH1, BAIAP2, BAIAP2L1, BAMBI, BANF1, BASP1, BAZ1A, BBX, BCAP31, BCAR1, BCAT1, BCKDHB, BCL11A, BCL2L12, BDKRB2, BEND7, BHLHE40, BICD2, BID, BIRC2, BIRC5, BNC1, BOK, BRD1, BRD4, BRI3, BRIP1, BTF3, BTG3, BUB1B, C17orf58, C1GALT1, C1QTNF6, C1orf198, C1orf74, C21orf58, C3orf52, C6orf132, C8orf58, CAB39L, CACNG4, CADM1, CALD1, CALM1, CALM2, CALR, CALU, CAMSAP3, CAP1, CAPG, CAPN1, CAPN2, CAPN6, CAPNS1, CAPZB, CARHSP1, CARM1, CASP10, CAST, CBX5, CCBE1, CCDC142, CCDC186, CCDC80, CCDC85C, CCN1, CCN2, CCNA2, CCNB1, CCNB2, CCNC, CCND2, CCNG1, CCNG2, CCNI, CCNL1, CCNL2, CCNY, CCT5, CCT6A, CD151, CD164, CD24, CD2AP, CD46, CD47, CD63, CD74, CD81, CD9, CDC20, CDC42, CDC42EP1, CDC42EP3, CDC42EP5, CDC50A, CDC50B, CDC6, CDC7, CDCA4, CDCA5, CDCP1, CDH1, CDH10, CDH3, CDK1, CDK16, CDK2, CDK2AP1, CDK2AP2, CDK5RAP3, CDK6, CDKN1A, CDS1, CDT1, CDV3, CEBPB, CEBPD, CELSR1, CEMIP2, CENATAC, CENPE, CENPF, CENPI, CENPK, CENPN, CENPU, CENPW, CEP170B, CEP43, CERCAM, CETN3, CFAP298, CFL1, CGN, CHAF1A, CHCHD2, CHEK1, CHML, CHMP1B, CHMP4B, CHMP4C, CHN2, CHST14, CKAP4, CKMT2, CKS1B, CKS2, CLCN5, CLDN15, CLDN3, CLDN4, CLDN6, CLDN7, CLDND1, CLIC1, CLIC3, CLIP1, CLMN, CLN3, CLN8, CLTA, CLTB, CLU, CMIP, CMPK1, CMTM4, CMTM6, CMTM7, CNBP, CNDP2, CNIH4, CNN2, CNN3, CNOT12, CNOT9, CNPY2, CNTNAP2, COL12A1, COL17A1, COL1A1, COL3A1, COL5A1, COL5A2, COL6A3, COMMD2, COMMD7, COMT, COPB2, COPG1, CORO1B, CORO2A, COTL1, COXFA4L3, CPNE1, CPNE2, CPXM2, CPZ, CRABP2, CREB3L2, CREBZF, CRIM1, CRISPLD2, CRTAP, CRYBG2, CSE1L, CSF1, CSRNP1, CSRP1, CST3, CST6, CSTB, CTBP1, CTBP2, CTDSPL, CTHRC1, CTNNA1, CTNNB1, CTPS1, CTSB, CTSD, CTSL, CTTN, CUL7, CXCL16, CXXC5, CYB5R2, CYBA, CYFIP1, CYRIB, DAG1, DAXX, DAZAP1, DAZAP2, DBI, DBNDD1, DCAF10, DCAF6, DCP1A, DCP2, DDA1, DDAH2, DDIT4, DDOST, DDR1, DDX21, DEK, DENND3, DEXI, DGKA, DGUOK, DHPS, DHRS3, DHTKD1, DHX15, DHX16, DIAPH1, DIAPH2, DIAPH3, DLG1, DLG5, DLGAP5, DLK1, DLX2, DMKN, DNAJB1, DNAJC1, DNAJC8, DNAJC9, DNMT1, DNMT3B, DOCK3, DOCK9, DOK4, DONSON, DOP1B, DSC2, DSCC1, DSE, DSG2, DSP, DTYMK, DUSP1, DUSP14, DUSP18, DUSP4, DUT, DYNLL1, EBNA1BP2, EDNRB, EEF1A1, EEF1B2, EEF1D, EEF1G, EFEMP1, EFHD2, EFNA1, EFNA5, EFNB1, EFNB2, EGFR, EGLN1, EGR1, EHD1, EI24, EIF1, EIF2AK1, EIF2B1, EIF2S3, EIF3B, EIF3E, EIF3F, EIF3H, EIF3L, EIF4E2, ELF1, ELF3, ELF4, ELMOD1, ELOVL1, EMB, EMP2, ENC1, ENDOD1, ENOPH1, ENPEP, ENSA, ENTPD4, EP400, EPAS1, EPB41L3, EPCAM, EPHB4, EPN1, EPN3, EPS8L1, EPS8L2, EPSTI1, ERBB3, ERGIC3, ERI1, ERICH1, ERMP1, ERO1A, ERRFI1, ESRP1, ESRP2, ESYT1, ESYT2, ETF1, ETS1, EVA1B, EXO1, EXOSC9, EXPH5, EZR, F11R, F3, FAAP100, FAF1, FAM107B, FAM111A, FAM114A1, FAM3C, FAM89A, FAM91A1, FANCD2, FANCI, FAR1, FARP1, FASN, FAU, FBL, FBLN1, FBN3, FBRS, FBXL3, FBXO17, FBXO2, FCGRT, FEZ2, FGFR3, FIGNL2, FILIP1L, FLII, FLNA, FLNB, FMR1, FN1, FNBP1L, FNDC3B, FOS, FOSB, FOSL2, FOXM1, FOXN3, FOXO1, FOXO3, FREM2, FRMD6, FSTL1, FSTL3, FTH1, FTL, FURIN, FUT4, FUT8, FXYD5, FYRD1, FZD2, FZD6, G6PD, GABRP, GADD45B, GADD45GIP1, GALE, GALNT1, GALNT6, GALNT7, GANAB, GAPDH, GAS1, GAS7, GASK1B, GATA3, GATAD1, GATAD2A, GBP2, GCLM, GCN1, GCNT1, GCNT2, GCSH, GDI2, GET4, GFPT1, GGH, GGNBP2, GID8, GINS1, GINS2, GIPC1, GLB1, GLUL, GMNN, GNA13, GNAI1, GNAI3, GNAQ, GNAS, GNB1, GNPNAT1, GOLGA2, GOLM1, GOLPH3, GOLT1B, GPAA1, GPBP1, GPC3, GPR143, GPR87, GPRC5A, GPRC5B, GPX4, GRAMD2A, GRB10, GREB1L, GRHL2, GRK2, GSDMB, GSDME, GSN, GSTP1, GTSE1, GYPC, H1-10, H2AX, H2AZ1, H2AZ2, H3-3B, H4C3, HACD3, HACL2, HAND1, HAPLN1, HAUS4, HAUS5, HBEGF, HCFC1R1, HDAC7, HDLBP, HEBP1, HEBP2, HELLS, HES1, HGS, HGSNAT, HIC2, HID1, HINT1, HJURP, HLA-B, HLA-C, HLA-E, HMGA1, HMGA2, HMGB1, HMGB2, HMGN1, HMGN2, HMGXB4, HNMT, HNRNPA0, HNRNPA1, HNRNPA2B1, HNRNPAB, HNRNPDL, HNRNPF, HNRNPL, HNRNPM, HNRNPR, HOOK1, HOOK2, HOOK3, HOXB2, HP1BP3, HPCAL1, HPN, HS6ST1, HSBP1L1, HSD17B11, HSP90B1, HSPA14, HSPA1B, HSPA8, HSPB8, ID1, ID2, ID3, ID4, IER2, IER3, IER5, IER5L, IFITM1, IFITM3, IFNGR2, IGDCC3, IGF2BP1, IGF2BP3, IGFBP2, IGFBP3, IGFBP7, IGFBPL1, IGSF3, IKBKG, IKZF2, IL1R1, IL32, IL4R, IMPDH1, IMPDH2, INAVA, INF2, INHA, INHBA, INTS11, IP6K2, IPO7, IPO8, IQGAP1, IRAK1, IRF3, IRF6, IRS2, IRX1, IRX2, ISYNA1, ITGA2, ITGAV, ITGB4, ITGB5, ITGB6, ITIH5, ITM2C, ITPKC, ITPR2, ITPR3, ITPRID2, ITPRIPL2, IVNS1ABP, JCAD, JDP2, JTB, JUN, JUNB, JUND, JUP, KANK4, KAZN, KCNJ2, KCNK1, KCNMA1, KCNQ5, KCTD1, KCTD20, KDELR1, KDELR2, KDM4B, KDSR, KIAA0040, KIAA0930, KIAA1217, KIF14, KIF20A, KIF20B, KIF22, KIF23, KIF5B, KIFC3, KLF10, KLF13, KLF4, KLF5, KLF6, KLHL17, KLHL36, KLK6, KNTC1, KPNA1, KPNA6, KPNB1, KRAS, KRT17, KRT18, KRT19, KRT7, KRT8, KRTCAP2, L1TD1, LAD1, LAMA5, LAMB1, LAMP2, LAPTM4A, LARP1, LASP1, LATS2, LAYN, LCAT, LCMT1, LCP1, LEMD2, LEPROT, LGALS3, LGI1, LIG1, LIMA1, LIMK2, LIN28B, LITAF, LLGL2, LMAN1, LMCD1, LMNA, LMNB2, LMTK3, LOXL2, LPCAT1, LPCAT2, LPL, LRATD2, LRP10, LRP11, LRP5, LRPPRC, LRRC59, LRRFIP1, LRRN1, LRRN4, LSM14A, LSM2, LSM4, LSM5, LSM6, LSM7, LSR, LUM, LY6E, LYPD3, LYPD6, LYPD6B, LYPLA2, MAB21L4, MACC1, MACIR, MAD2L1, MAD2L2, MAFF, MAFG, MAGOH, MAL2, MAML2, MAN1A1, MAN2A1, MANBA, MAP3K13, MAP3K9, MAP7, MAPK13, MAPK6, MARCKSL1, MARK2, MARVELD3, MASTL, MAZ, MB21D2, MBD2, MBNL2, MBOAT7, MBP, MCL1, MCM10, MCM4, MCM7, MCM8, MCMBP, MCTP2, MDFI, MDK, MED10, MED13L, MED14, MED15, MED28, MELK, MESD, MEST, MET, METRNL, METTL5, MFAP2, MGAT1, MGAT4A, MGAT4B, MICALL1, MID1, MINDY2, MIS18BP1, MKI67, MLPH, MLXIP, MME, MMP2, MOB1A, MOB3A, MOB3B, MOGS, MON1B, MOSPD1, MOSPD2, MOV10, MPDZ, MPG, MPV17, MPZL1, MRPL19, MRPL33, MRPL38, MRPL51, MRPS15, MSANTD3, MSX2, MTAP, MTCH1, MTHFD1L, MTMR10, MTMR11, MTMR14, MTR, MTREX, MTUS2, MUC16, MXRA5, MXRA8, MYADM, MYBL2, MYH10, MYH9, MYL12A, MYL12B, MYLIP, MYO19, MYO1C, MYO1D, MYO5B, MYO5C, MYO6, MYOF, MYRF, MZT1, N4BP2, NABP1, NACA, NACC1, NADSYN1, NAPRT, NASP, NAV2, NBEAL2, NCAPD2, NCAPG, NCAPG2, NCAPH, NCK2, NCOA7, NDC80, NDNF, NDRG1, NDST1, NDST3, NDUFA7, NECTIN2, NECTIN4, NEDD4, NEDD4L, NEK6, NELFE, NENF, NET1, NFAT5, NFATC2, NFKB2, NFKBIA, NFKBIE, NHERF1, NHSL3, NIBAN2, NIPA1, NKAIN4, NMB, NOG, NOP53, NOTCH1, NOTCH2, NOTCH3, NOX4, NPC2, NPEPPS, NPLOC4, NPM1, NPNT, NPPB, NPY, NR2F6, NR4A1, NRAS, NSD2, NSUN2, NT5C, NT5DC2, NT5DC3, NTRK2, NUAK1, NUAK2, NUCKS1, NUDC, NUDT21, NUP205, NUP50, NUP58, NUP98, NUSAP1, NUTF2, NXPH2, NYNRIN, OAT, OBSL1, OCLN, ODF2, OGFRL1, OLA1, OPTN, ORC6, OTUD5, OVOL1, P2RY2, P2RY6, P3H3, P4HA1, P4HB, PABIR2, PABPC1, PACSIN2, PACSIN3, PAICS, PAK1, PALS1, PAPSS1, PAQR7, PAQR8, PARVA, PATJ, PAWR, PBK, PCDH17, PCGF3, PCLAF, PCNA, PCSK1N, PCSK5, PDAP1, PDCD2, PDE3A, PDE4D, PDE7A, PDGFB, PDGFC, PDIA5, PDLIM1, PDLIM2, PDS5A, PDXDC1, PEDS1, PEF1, PELI1, PERP, PFKL, PFN1, PFN2, PGLS, PGM2, PGM3, PGP, PGRMC2, PHACTR2, PHGDH, PHIP, PHLDA1, PHLDA3, PHLDB2, PHRF1, PIDD1, PIEZO1, PIGC, PIK3R1, PIM3, PKD2, PKNOX1, PKP3, PKP4, PLAC8, PLAU, PLAUR, PLD2, PLD3, PLEC, PLEKHB2, PLEKHG3, PLEKHG4B, PLEKHG6, PLK2, PLK3, PLOD1, PLS3, PLSCR1, PLSCR5, PLXDC2, PLXNB1, PLXND1, PMEL, PNN, PNP, PNRC2, POC1A, PODXL, POGLUT3, POLQ, POMT1, POP7, POR, PPA1, PPDPF, PPFIBP2, PPIA, PPL, PPP1CA, PPP1R13L, PPP1R18, PPP1R1C, PPP2CB, PPP4C, PPP6C, PRAG1, PRC1, PRDM7, PRDX6, PRKCH, PRKCSH, PRKD3, PRKRA, PRKX, PRLR, PROSER1, PRPF40A, PRR11, PRR15, PRRC1, PRRG4, PRRT4, PRSS23, PRSS8, PRTG, PRXL2B, PSD, PSD4, PSMB2, PSMB4, PSMD7, PSMG1, PTBP1, PTBP3, PTEN, PTGES, PTGIS, PTGR1, PTGS2, PTK2, PTK7, PTMA, PTMS, PTN, PTP4A1, PTPN11, PTPN12, PTPN14, PTPN2, PTPN3, PTPRF, PTS, PTTG1, PUM3, PWP1, PXDC1, PXDN, PXN, QPCT, QPRT, RAB10, RAB11A, RAB11FIP1, RAB11FIP4, RAB13, RAB1A, RAB1B, RAB20, RAB25, RAB31, RAB32, RAB34, RAB3B, RAB3IP, RAB5A, RAB5C, RAB9A, RAC1, RACGAP1, RACK1, RAD1, RAD21, RAD23B, RAD51AP1, RALGPS2, RALY, RAN, RANBP1, RANGAP1, RAP1GAP2, RAP2B, RAP2C, RAPGEF1, RARRES2, RASA2, RASEF, RASSF7, RBM12, RBM17, RBM3, RBM42, RBM47, RBMS1, RCC1, RCN1, RDX, REEP4, REPIN1, RER1, REXO2, RFK, RFWD3, RGL3, RGS16, RHBDF1, RHOA, RHOB, RHOBTB3, RHOC, RHOD, RHOG, RHOU, RHPN2, RIC8A, RNASEH2A, RNASET2, RND3, RNF145, RNF149, RNF19A, RNF213, RNF26, RNPEP, RNPS1, ROR1, RPIA, RPL10, RPL10A, RPL11, RPL12, RPL13, RPL13A, RPL14, RPL15, RPL17, RPL18, RPL18A, RPL19, RPL22, RPL23, RPL23A, RPL24, RPL26, RPL27, RPL27A, RPL28, RPL29, RPL3, RPL30, RPL31, RPL32, RPL34, RPL35, RPL35A, RPL36, RPL36A, RPL36A-HNRNPH2, RPL37, RPL37A, RPL38, RPL39, RPL4, RPL41, RPL5, RPL6, RPL7, RPL7A, RPL8, RPL9, RPLP0, RPLP1, RPLP2, RPS10, RPS11, RPS12, RPS13, RPS14, RPS15, RPS15A, RPS16, RPS17, RPS18, RPS19, RPS2, RPS20, RPS21, RPS23, RPS24, RPS25, RPS27, RPS27A, RPS27L, RPS28, RPS29, RPS3, RPS3A, RPS4X, RPS5, RPS6, RPS7, RPS8, RPS9, RRAS, RRAS2, RRBP1, RRM1, RRM2, RRP7A, RSL1D1, RTCB, RUNX1, S100A10, S100A11, S100A13, S100A16, S100A4, S100A6, SACK1B, SAE1, SAMD10, SAMD4A, SAP30BP, SAR1A, SART3, SAT1, SBNO2, SC5D, SCAMP4, SCAPER, SCARA3, SCG3, SCRN1, SCUBE3, SDAD1, SDC1, SDC4, SDCBP, SEC11A, SEC13, SEC24D, SEC31A, SEC61B, SEC61G, SEC63, SECISBP2, SECISBP2L, SEMA3F, SEMA5A, SEMA7A, SEPTIN10, SEPTIN11, SEPTIN6, SEPTIN8, SERF2, SERINC2, SERINC5, SERP1, SERPINB2, SERTAD4, SESN3, SET, SETD3, SF3A2, SF3B6, SFN, SGMS2, SGPP1, SH2D3A, SH2D4A, SH3BGRL2, SH3BGRL3, SH3BP1, SH3GLB2, SH3KBP1, SH3RF1, SH3YL1, SHANK2, SHB, SHC1, SHISA5, SHROOM2, SHTN1, SIAH2, SINHCAF, SIVA1, SKAP2, SKI, SKIC8, SKIL, SKP2, SLC16A5, SLC17A5, SLC19A2, SLC1A3, SLC1A5, SLC1A6, SLC22A23, SLC25A1, SLC25A17, SLC25A32, SLC25A37, SLC27A6, SLC2A1, SLC2A13, SLC2A3, SLC2A4RG, SLC2A8, SLC30A7, SLC35A3, SLC35B2, SLC35C1, SLC35D2, SLC35F2, SLC37A1, SLC37A3, SLC37A4, SLC38A1, SLC38A10, SLC39A1, SLC39A10, SLC3A2, SLC44A2, SLC4A4, SLC4A8, SLC50A1, SLC52A2, SLC5A3, SLC5A6, SLC6A15, SLC7A1, SLC7A5, SLC7A7, SLC9D1, SLCO2A1, SLFN13, SLFN5, SLITRK6, SLN, SMAD3, SMAGP, SMARCA1, SMARCC1, SMC2, SMC4, SMC5, SMIM15, SMIM26, SMS, SNAI1, SNRPA1, SNRPB, SNRPD1, SNRPD2, SNRPF, SNRPG, SNTB1, SNU13, SNX2, SNX24, SNX4, SOCS1, SORBS3, SORL1, SORT1, SOWAHA, SOWAHC, SOX9, SP3, SPAG1, SPAG16, SPAG5, SPARC, SPART, SPATS2L, SPECC1, SPG7, SPIN1, SPIN4, SPINDOC, SPINT1, SPINT2, SPNS2, SPP1, SPTLC1, SPTLC2, SRC, SRI, SRP9, SRPRA, SRPRB, SRSF2, SRSF3, SS18, ST13, ST3GAL5, STAP2, STARD10, STIL, STK24, STK26, STMN1, STOM, STON2, STS, STX3, SUCO, SULF2, SUMO2, SURF4, SUV39H1, SV2A, SVEP1, SWAP70, SYNCRIP, SYNE4, SYPL1, SYS1, SYT7, SYTL1, SYTL2, TAB3, TAC3, TACC1, TACC3, TACSTD2, TAF10, TAF12, TAF1D, TAGLN2, TALDO1, TANC2, TAPBP, TBC1D1, TBC1D10B, TBC1D2B, TBCA, TBCD, TBL1X, TBX3, TCEAL9, TCF4, TCF7L1, TCF7L2, TCIM, TCOF1, TCP1, TDG, TDRP, TEAD1, TECR, TENM3, TENT5B, TES, TEX2, TFAP2A, TFAP2B, TFDP1, TFE3, TFPI, TFPI2, TGFBI, TGFBR1, TGM2, THAP12, THBS1, THRB, THY1, TIMELESS, TIMM17B, TIMP2, TINAGL1, TJP1, TJP2, TK1, TKT, TLCD4, TLE1, TLE4, TLK1, TLN2, TM9SF2, TM9SF3, TM9SF4, TMA7, TMBIM1, TMC6, TMCC3, TMED10, TMED2, TMED3, TMED9, TMEM106C, TMEM123, TMEM170A, TMEM176A, TMEM181, TMEM184B, TMEM214, TMEM219, TMEM238, TMEM256, TMEM258, TMEM265, TMEM39A, TMEM43, TMEM51, TMEM54, TMEM87B, TMEM9, TMEM97, TMOD3, TMPO, TMSB10, TMSB4X, TMTC2, TMUB2, TMX1, TNC, TNFAIP1, TNFAIP3, TNFRSF10B, TNFRSF12A, TNFRSF21, TNFSF15, TNPO1, TNS3, TOP2A, TOP6BL, TOPBP1, TOR1AIP2, TPBG, TPCN1, TPD52L1, TPM3, TPM4, TPT1, TPX2, TRA2B, TRAF4, TRAK1, TRAM1, TRIAP1, TRIL, TRIM28, TRIM56, TRIM6, TRIM71, TRIO, TRIOBP, TRIP10, TRIP6, TRIR, TRMT112, TROAP, TRRAP, TSEN34, TSPAN13, TSPAN14, TSPAN15, TTC17, TUB, TUBA1B, TUBA1C, TUBB, TUBB4B, TUFT1, TXN, TXNDC12, UBA2, UBA52, UBASH3B, UBE2C, UBE2D3, UBE2J1, UBE2S, UBE2T, UBL3, UFD1, UFM1, UGCG, UMPS, UNC50, UNC5C, UPP1, USP1, USP10, USP11, USP12, USP25, USP31, USP43, UXS1, UXT, VAMP1, VAMP8, VAT1, VCF2, VDAC1, VGLL1, VGLL3, VHL, VKORC1L1, VPS29, VRK1, VTCN1, VWA1, WASF1, WDFY1, WDR1, WDR43, WDR45B, WDSUB1, WFDC2, WIPF1, WIPF2, WIPI1, WNT4, WNT6, WTAP, WWC1, WWC2, WWC3, XAGE2, XBP1, XKR4, XPC, XPO6, YBX3, YDJC, YEATS4, YES1, YIF1A, YPEL5, YTHDF1, YWHAZ, ZBTB1, ZBTB38, ZBTB7A, ZC3H12A, ZC3H12C, ZCCHC9, ZDHHC18, ZDHHC20, ZFP36, ZMIZ2, ZNF100, ZNF107, ZNF117, ZNF124, ZNF207, ZNF213, ZNF217, ZNF22, ZNF331, ZNF354C, ZNF395, ZNF430, ZNF44, ZNF451, ZNF621, ZNF626, ZNF681, ZNF692, ZNF706, ZNF714, ZNF737, ZNF738, ZNF823, ZNF83, ZNF90, ZNHIT1, ZWINT, ZYX
